Paper: PMC6773830
Source: Rummagene, which extracts columns of genes from supplementary tables. Genes are given as human symbols even where the study used another organism, and not in the table's order.

Column: fimmu-10-02215.nxml--Targets
Genes (5): CCL2 CCR2 CD40 CSF1 CSF1R
